Source: Rummagene, which extracts columns of genes from supplementary tables. Genes are given as human symbols even where the study used another organism, and not in the table's order.

Genes (5): FAH HGD PPOX SERPINA1 TAT
Column: pone.0223519.s009.xlsx-Sheet1-Unnamed_1
Caption: gene specific primer sets in the particular sequences were designed using DNAMAN 6.0 software (**S4 Table**)  List of primers used in this research.(XLSX)  Click here for additional data file

Paper: PMC6808435
